Paper: PMC8222621
Gene lists read by software from the paper's tables and supplementary files (Rummagene). Names were converted to human gene symbols, whatever the organism studied; row order is not kept.

Column: fneur-12-667234.nxml--GENE
Caption: Where, CYP3A4*1, CYP3A4*22 variants are related to high inhibition of platelet aggregation (100–102). In **Table 2**  Pharmacogenetic variant association of antiplatelet drugsCYP3A4SLCO1B1CYP3A43UGT2B7PEAR1P2RY1ITGB3LPATBXA2RGP6GP1BACYP2C19
Genes (12): TBXA2R, CYP3A4, P2RY1, GP1BA, SLCO1B1, PEAR1, CYP2C19, CYP3A43, ITGB3, LPA, UGT2B7, GP6
